Source: Rummagene, which extracts columns of genes from supplementary tables. Genes are given as human symbols even where the study used another organism, and not in the table's order.

Genes (9): AAGAB, DCLK1, GKAP1, MEGF11, MICAL3, MSI2, SGCG, TMEM132C, TUBD1
Column: pone.0038175.pdf-3-Unnamed_3

Paper: PMC3364975
